Gene lists read by software from the paper's tables and supplementary files (Rummagene). Names were converted to human gene symbols, whatever the organism studied; row order is not kept.

Genes (9): ACP6, BCL9, CHD1, FMO5, GJA5, GJA8, GPHRB, PDZK1, PRKAB2
Column: ijms-22-05811.nxml--Unnamed_0
Caption: are PRKAB2, FMO5, CHD1L, BCL9, ACP6, GJA5, GJA8, GPR89B and PDZK1 [25,35,36] (Figure 2; **Table 1**)  Genetic function and known phenotypes of dosage-sensitive genes associated with 1q21.1CHD1PRKAB2GJA8GJA5PDZK1GPR89BBCL9FMO5ACP6

Paper: PMC8197994
